Paper: PMC4899846 (part 2 of 3)
Source: Rummagene, which extracts columns of genes from supplementary tables. Genes are given as human symbols even where the study used another organism, and not in the table's order.

Column: ncomms11795-s4.xlsx-mTRQ_raw_data-Unnamed_5
Caption: Supplementary Data 3Raw data of quantitative global proteomics from human H1299 cells
Genes (2224): SMARCE1, SPR, WDR43, TMED5, TYMS, PPIAL4G, MRPS34, UBE2I, CTPS1, GLOD4, ECI1, RPE, MICU1, PLCB3, SF3B3, RPSA, NOSIP, WDR3, RAVER1, SLC4A7, PPP1R10, PFDN4, EXOSC10, NCAPG, COPB2, THOP1, EXOSC6, MRPS23, DDOST, PTRH2, MTREX, BCLAF1, HSP90AA1, IL13RA2, GNPDA1, SND1, PKM, TMED10, RBM34, TECR, POLE3, LMO7, DDB1, CARHSP1, ECHS1, NT5C, PNPT1, SBDS, ALB, CCDC124, MOV10, CPNE1, NPC2, PMPCA, SCAMP4, ACP1, RPL7, SLC1A5, SRP54, MT1G, COPS8, LETM1, POLR2A, SLC3A2, TNRC18, THYN1, LAS1L, SUCLA2, CUL3, PPM1F, CMPK1, SEC23A, RDH11, ATXN2L, TPX2, MYO1C, ARL6IP1, PLS3, AGK, RPS24, PPP1CB, CCDC86, GAR1, SURF4, ASPDH, MAD2L1, NHERF1, FARSB, KANSL1, RCN2, TIMM50, COX4I1, CCN1, ADI1, TJP1, LSM7, PSME3, AKAP8, CPOX, PGAM5, LDHB, APRT, PPM1G, CAPRIN1, COPE, NSUN5, NEDD8-MDP1, SERPINB6, ATP5IF1, PPIG, MYBBP1A, TRIR, CSTF1, SMCHD1, NOP56, VARS1, ABHD11, UROD, PAFAH1B3, ARL6IP5, MTX2, RBM4, FXR1, EPB41L2, HYOU1, ACTR1A, PSMD7, XAB2, TUBB4A, MAGEA10, HNRNPD, LSM4, TBCD, PPIL4, SERP1, PSMA3, RHEB, ASPH, TRMT112, PRDX1, SSR1, RPL27, ATAD1, PSMD11, UBXN4, HNRNPAB, CFL1, MRPS14, PSAT1, NONO, ALDH7A1, EZR, GNAI3, CNDP2, NOP16, H1-10, METAP1, TPP1, CNOT1, AIMP1, NELFA, IGF2BP1, NAP1L4, RAE1, LHCGR, CAPN2, GSTK1, DEK, ELP4, TWF1, DPY30, POLR1C, JUP, TIMCC, HSPH1, H1-3, UQCC2, RSL1D1, CALM2, GIT1, GLRX3, SCRIB, RIDA, PRPF3, MOGS, AKT1S1, MAP1S, RPL27A, TMOD3, TCERG1, LYAR, PCBP1, IARS1, BLVRB, RPL11, SLC25A1, ACOT7, XRCC6, CETN2, WDR1, TPM1, HSPA2, SLK, CLPTM1, VPS26A, EDF1, SNRPC, EMC2, SF3B2, DCTPP1, VASP, ATP5PB, FKBP3, PGP, ITGA6, GLUD1, KRI1, SPAG9, HSPA6, SNRPB2, PDE4DIP, RPS2, ATP5MG, IGF2BP2, CORO1B, GALK1, SNU13, TSNAX, ORC3, RPA1, IDH1, TXNRD1, UBE2K, FMC1-LUC7L2, BZW2, TUBA1A, UBR4, PDIA4, PDLIM5, CHP1, PPP1R12A, ANAPC4, RBM28, TWF2, RPL4, PSMD2, UGGT1, DYNLL1, DDX21, THEM6, RTCB, ACAD9, C11orf58, DNM2, NUP214, MRPS5, DKC1, NUP54, RPL9, POGLUT1, NUCLEOLIN, SMC4, RPS6, PSAP, CS, NUDCD1, ECI2, VDAC1, CLINT1, MT-ATP6, ATP5PF, DARS1, RBM3, PTGES3L-AARSD1, KPNA4, TSPYL5, MRPL3, CTCF, SRRM1, RANBP1, PFDN2, FDPS, NUDCD2, GOT1, TRIP10, DPYSL2, PHB2, CRIP2, COMT, DRG1, BOP1, ZFR, PRDX5, RAB7A, RFC4, GMPS, CALU, DNAJB1, SRPRA, TRIM25, DDX24, EIF5A, TBCE, HSPBP1, ATP5PD, DBNL, RNF214, SKP1, SDHB, SUB1, NDUFB10, GADD45GIP1, STRAP, CCT3, RARS2, TOMM40, RPL8, ENO3, PLEC, OAT, API5, LAMTOR1, HNRNPA2B1, PPP2R5C, MRPL39, H2AZ1, GTF2I, LASP1, CSTF2, PLPBP, PPP5C, MRPL44, CNN3, SEH1L, GRPEL1, LSM1, UCHL5, NUP188, MRTO4, LARP1, ATL3, DHX30, MTA2, ACBD3, NTMT1, PFN1, MPST, TOR1A, AP3S1, ATP5MJ, XPO5, MDC1, CIAO2B, TMEM205, CBX1, ETHE1, AP2M1, DHFR, AK3, HMGN3, CKMT1B, EIF3J, QKI, HMGB3, GPD2, CCDC43, PTGES2, C8orf33, PPP2R2A, AHNAK, PRKACA, VDAC3, RBM14, ARF6, MYO1B, PGLS, C19orf47, CSNK1A1L, NUP155, AK1, PARP1, NUCB1, TLE3, PDXK, PREP, TXNDC5, M6PR, KCTD12, NDUFB1, MAGEA1, REPS1, TALDO1, AHSG, NUP160, AIMP2, NCAPH, PHB1, POP1, RPL38, HSD17B12, NOP2, CUL1, GEMIN5, RRP9, DHX9, DUS1L, MRPL33, DYNC1LI2, FLOT1, RNASEH2B, RARS1, RBM27, DAD1, PAPOLA, TARS1, U2AF2, IPO7, H3C11, AHCY, RAB2A, MRPL53, FKBP2, PELO, H3C14, ERBIN, RPL12, TCOF1, TNPO2, SAP18, UBE2C, TCEA1, ELAVL1, HSD17B4, DICER1, PAFAH1B1, HCFC1, SF1, GNB1, SRSF1, LONP1, NDUFA13, UBLCP1, HSPA8, POLA1, PRKAR2A, PRMT5, TEX10, MED23, RCN1, RBBP5, COTL1, RPS4X, SSBP1, SF3B6, CDC123, TIMM9, CHERP, ANLN, UBQLN2, CEP170, RPF2, PYCR1, PPIF, GNB2, SMARCAD1, G6PD, ATXN10, PM20D2, MARCKSL1, RACK1, SH3BGRL3, ATAD3B, RAB21, XPO7, YME1L1, SPOUT1, YWHAZ, ZNF318, ACTR3, EIF4G2, FAM91A1, RPS15, DRG2, SMARCA4, PSMB3, GABARAPL2, MRPL22, MTHFD2, PSMD6, MAP2K3, AAGAB, DUSP3, DDX19A, NDUFA8, BID, PSMC5, GOLPH3, POLR1A, PDLIM7, PPP6R3, PPP2R1A, UBE2N, PRDX3, PPP1R7, TPD52L2, MTHFD1, MGST2, PAK1IP1, TSR1, SEPTIN7, RPLP1, COMMD9, PHF6, UBE4B, OGT, DDRGK1, LBR, SRSF2, NSFL1C, RRP1B, EEF1G, PFKM, FKBP10, CPSF1, MARCKS, SNX6, STIP1, H4C5, MAGEA4, IFT27, SEC63, RPL26, NDUFAF4, PPID, DNAJC8, CCT7, MRPL48, PIN1, NDUFV2, CPSF2, CEBPZ, PSMD5, LAGE3, NDUFAB1, CKAP4, VIRMA, H2BC26, ACO1, MXRA7, HMGN2, CWC22, MMS19, LSM12, HNRNPH2, TASOR, LSM14A, NUDT1, ATP5ME, ATP6V1C1, GORASP2, STAU2, RPL37A, DRAP1, EXOSC2, PES1, NDUFS7, HSD17B11, PLP2, MSN, ZNF207, RPS27A, RPL37, INTS9, MAGED2, PPAT, MDH1, MRPS27, FIS1, USP14, CCNB1, NOL9, ECPAS, TRIM28, RBM26, NOP53, NBAS, ZNF624, LARS1, RAC1, ETFA, GAGE5, COX6B1, CCT6A, DBI, LRRC59, HADHA, TBL3, NCAPD3, PSMC2, HK2, ACAA2, CIT, UBE2V2, TUBA1C, OTUB1, PSMD12, AHSA1, WDR18, NFYB, ADPGK, UNC45A, CPD, PIGU, NOL6, KRT1, SLC25A11, NOP14, DIAPH1, CLPB, MRPS22, CLTB, HIGD1A, MRPL2, RPL19, FBXW11, CDC73, RPL30, RRS1, TRAPPC3, NUMA1, SPTAN1, POLR3C, PAK2, RPS15A, NIPSNAP1, ILF3, TOP2B, ZC3H15, VPS29, RPL5, STAT3, MICOS13, CDK2, NUDT21, ABCD3, MYCBP, OGA, MSH2, SF3A2, MACROH2A1, MAPK14, EMG1, PEBP1, BDH2, STT3A, PSMD8, CTNNA1, RRAS, PDIA6, MRPS35, MRPL46, RPL10L, KIF3C, NME1, SACM1L, NOLC1, CDV3, MRPS26, COL27A1, ME2, RBM39, SLC25A6, HSP90B1, NCF2, RAN, CNPY2, PTCD3, RBM12B, LTA4H, HGH1, UTP6, NXF1, RPL34, HEATR1, AP1G1, PRPF8, RPS3, YWHAB, PSMC1, AIG1, CLIC1, RPL17-C18orf32, STMN1, HPF1, LDHA, COMMD4, COA3, NUBP2, XPOT, HLA-C, THOC2, MCM2, MYG1, SRGAP1, NDUFV1, OXSR1, MT-ATP8, TAGLN2, PTPN1, SEC31A, NOL10, SRSF9, CTTN, ME1, DDX39B, CRK, IDH3A, CAPZA2, CLIC4, PDHX, NELFCD, CASTOR1, RAB5C, IRS4, RPS29, THRAP3, HNRNPC, ASNS, PSMD3, AASDHPPT, EIF3C, RDX, RBM25, GAK, PRPF4, TKT, PTPA, SCAMP3, RAB10, TRIP12, PICALM, ZC3H14, EIF3K, NSA2, H2AX, BPNT1, EIF2B1, IQGAP1, CAD, HMGN1, MRPS7, PTP4A2, MSH6, RPL10, RANGAP1, SEC23B, SNRPD2, RER1, CDK5RAP3, PDCD6, MYL12A, GRHPR, DYNC1I2, POTEJ, GCN1, SLC25A13, ZW10, DDX20, LAP3, RPS17, SAR1B, PDS5A, TSN, NARS1, PEX14, CENPV, HLA-A, ALDOA, EPPK1, SPCS1, SEPTIN11, NAF1, PSMA6, MRPL49, DNMT1, PSMB5, SETD3, MYOF, COPA, HINT1, STAU1, CHID1, OCIAD1, MAGOHB, CDKN2A, MPDU1, FUBP1, TPM3, RAB1B, ALDH9A1, SRP68, PBDC1, PCBP2, DLAT, MCCC2, PGAM1, HCCS, CD59, PLOD3, MRRF, MRI1, FTSJ3, RRM2, COPG2, GIGYF2, UTP18, MED8, VAPA, TOMM34, COL22A1, HPRT1, PWP2, TXLNA, EML4, HARS1, RAD23A, FSCN1, PSMB6, HM13, RMDN1, PNN, NCBP1, HACD3, UQCRH, AAMDC, CAND1, PC, BANF1, RAD50, TRMT10C, ATP5F1E, RAP1GDS1, PXN, IK, PYCR3, RPL18A, SLC16A1, MME, RHOC, SCAF4, PITPNB, SEC11A, SRSF4, TUBB3, FRYL, ETF1, PCYT1A, HACL2, PPIA, KRR1, ATP6V1B2, CMC2, NDUFB7, RPL3, GRWD1, BASP1, TMSB10, ARF1, ASPSCR1, DDX39A, GGCT, NSF, AKR7A2, PAK4, PRPS2, PIN4, RFC1, MTCH2, MRM3, HEXB, RPS20, NOMO2, ENY2, RPS19, CARM1, HMGN4, GRSF1, LRPPRC, RPL35A, SRSF3, PRKCB, MRPS16, NDC80, DENR, MFAP1, SNW1, VRK1, H2BC18, TIMM8B, EIF2AK2, GET3, SYNJ2BP-COX16, PPA1, RPL13, NMT1, CTNNB1, CALD1, TIMM8A, DDX56, ABHD10, UBA1, NOC3L, CD151, COX5B, NAA50, ZYX, AHNAK2, RPRD1B, EIF3I, RRP15, TRA2B, PAPSS1, EEF1B2, SOD1, RRM1, ETFB, CUTA, RPN1, EMD, IGF2BP3, CYC1, FKBP1A, DNPH1, H2AC7, HMG20A, EMC1, RPL7A, MRPL12, ATP6V1G1, C17orf75, CYCS, CD2AP, EXOSC8, PSMC4, UBTF, BCCIP, SNX5, ARPC1B, EEF1A1, EEF2, NDUFAF3, HDHD5, UBA3, CNN2, BAG6, CSNK2A1, H3-3A, PSMA4, EEF1A2, DDX50, TRMT61A, SNX27, LIN28B, JPT1, ESYT1, POLDIP2, ANXA5, NUTF2, RAB5B, FNTA, GSPT1, MRPL4, H1-4, DLD, PTGES3, SSRP1, PSME4, PRPF6, SMAD4, HMGN5, ATOX1, ARCN1, TARS2, CAPZB, SNX8, UHRF1, LGALS1, RUVBL2, RRP12, ALDOC, SSB, TUBAL3, PYCR2, NIBAN2, SNRNP200, DNAJC3, MRPL9, NOP10, HMGB1, PFDN6, NUP85, KRT10, HK1, PDLIM1, SKIC3, HDGFL2, ALDH3A2, ARPC5, POLR2D, TIMM44, GFUS, U2SURP, UFC1, NT5DC2, CTSC, USP39, GNAS, AKR1A1, CNP, SNX2, KIFBP, UBE2A, TXNDC12, EIF3L, SPCS3, BRIX1, DCTN2, COXFA4, FAF2, SLFN11, KHSRP, PQBP1, CLIC5, RPL28, AKAP12, FH, DLST, ACTN4, KHDRBS1, TUBA1B, RNF40, DCPH1, AXL, PHF5A, HSBP1, HSPA5, PSMA7, SYAP1, NACA, KPNA6, EIF4B, NDUFS2, YWHAE, TMX1, CALR, TNPO3, RPL18, KTN1, SPC24, UTP14A, PIR, PTPN23, AAAS, CD44, XPNPEP1, MVP, MRPL28, DNAJC9, DHCR7, ARHGDIA, ACO2, PSMD10, DDX23, PTMS, PRMT1, EIF3G, UBQLN4, NCAPD2, SH3GL1, ADH5, TUBB4B, MDN1, ITGA3, ERAP1, MRPS30, ANP32E, UTP15, SLC7A5, COLGALT1, DHX40, SUMO1, G3BP2, HNRNPA1, YKT6, PEA15, LPCAT1, RPA2, DFFA, KIF23, SCRN1, IPO11, UBQLN1, URB1, NAT10, PNP, CANX, REXO4, ELOVL1, NOC2L, POLR1G, SHMT1, ANXA2, ATXN7L3B, ACIN1, KIF18B, CIAPIN1, MANF, PIH1D1, CSNK2B, DYNC1LI1, PRPF38A, ERO1A, RHOB, SLC25A5, DAZAP1, DDX54, CAPNS1, CACYBP, BLVRA, COPS5, RPRD1A, WARS1, BCS1L, PSMB7, ARPC2, RRP1, CYB5A, ERP29, DDX3X, RPS12, HDAC6, ETFDH, ATP5F1D, HNRNPH1, SOAT1, DNAJA1, AK2, KRT9, DHX37, ATP5MF-PTCD1, PDCD6IP, ABCE1, DCAKD, APMAP, MRPL50, NANS, SYNCRIP, USP10, LSG1, TUFM, TOP2A, LSM6, DNAJC11, EXOSC1, PTBP1, RPS18, RPLP2, SDHA, CTBP1, ACADM, VCL, SQSTM1, MAP4, SF3A1, CASP3, GCDH, GAPVD1, NDUFS1, ENSA, SKIC8, ISYNA1, TMEM109, PPP2R5D, INF2, BLMH, RPS21, RPL10A, LACTB, FKBP5, MYH9, ILKAP, CCT2, ADSL, GCLC, CDK13, PRPS1, CAV1, HUWE1, MRFAP1, EIF1AY, TOMM22, NME4, SEC23IP, GSTP1, RPRD2, WDR12, RFC3, SMARCA5, TM9SF2, KLC1, RPL22, GNL3, MORF4L1, EFHD2, APEX1, EPB41, HADH, KDM1A, NUP133, CORO1C, VTA1, GLYR1, PYGM, GINS4, RPL21, CLTA, LDLR, CD99, PMPCB, DDX47, PCMT1, AIFM1, PRKDC, GSTM3, NMD3, NAA10, FAM114A2, CHAF1B, ATIC, RAB11B, SRSF5, BRAT1, HTRA2, ERLIN2, SUGT1, RPL23A, GSN, PRPSAP2, HSDL2, EIF4E, FLNC, SRP14, PSMD1, SPTLC2, HP1BP3, PPIH, RPS26, MAP2K2, TPP2, SNRPB, SSR3, IMMT, GSR, CCT4, QDPR, THOC6, USP5, NPEPPS, NFKB2, OPA1, ELOC, HMGB2, ENO1, NIFK, RIF1, NDUFS3, AP1B1, TBCB, SF3B1, CAST, MAT2B, SPTLC1, DDI2, ECHDC1, PSME1, SPCS2, HBS1L, CORO7-PAM16, CYRIB, FRG1, RBM12, KIF2A, ATP6V1A, POFUT1, KARS1, HACD2, PSIP1, TTLL12, FUS, GNG5, EPB41L3, GTF2A2, PPHLN1, USP25, PTMA, BCAP31, MAPRE1, UQCRB, HNRNPM, TFRC, CD2BP2, FANCI, TOMM20, RBMX, RPS9, NCLN, PPP1R18, UBE2S, LARP7, STX5, MCM6, DPP3, EIF4A3, CLTC, DCTN3, GAGE2D, LTV1, RPS3A, HSD17B10, XRCC5, SERPINH1, RPS8, IGBP1, EIF4A1, UQCRFS1, NIP7, SAFB2, CNBP, RFC5, AP3B1, MT-CO2, BMS1, NAMPT, NCBP3, SAR1A, MTHFD1L, CBX3, RPS11, CTBP2, NT5E, MRE11, ATP5MC2, TM9SF4, SH3BGRL, IPO5, NOL7, EIF3E, PFDN1, DTYMK, ATP6V0D1, SLIT2, GAPDH, UBAP2L, SRSF11, NUP88, HSPB1, OGDH, STRBP, FKBP8, MTPAP, RPA3, CYFIP2, EIF2S1, PAFAH1B2, PSMB4, PKN1, SMS, SON, TXN, CAPZA1, HADHB, SEC62, ANXA7, ABCF2, CHORDC1, MRPS17, HNRNPLL, SUMO2, MYDGF, NGDN, U2AF1, EHD1, TTI1, FAM50A, PPP2R1B, DIS3, PFDN5, ABRACL, CYB5B, LMNB2, ACAA1, UGP2, NUP107, EEF1D, TPR, COPS2, RTN4, NOL11, NUP210, HDAC1, PSMC3, LGMN, DARS2, TUBB2B, SH3GL2, RPL35, ACAT1, ITGA10, MBD3, BPTF, ARF5, FDX1, TPI1, RADX, RAB3C, SPTBN1, DDX5, EIF4G1, PSMD4, ZC3HAV1, NUFIP2, FMR1, TMEM11, HNRNPK, STUB1, EIF3M, PLAA, DDX27, MRPL13, AP3D1, DDX42, TRA2A, TTC1, POLDIP3, YWHAH, HSPE1-MOB4, C1QBP, SOD2, RPS7, SRSF7, SAMD4B, BCL2L2-PABPN1, ATP5F1B, SREK1, COX5A, XRN2, DYNLRB1, MCM5, STIM2, KPNA2, RPS10, TNPO1, DCPS, CTNNBL1, ACADVL, CAP1, RPS23, ADAR, NFU1, ILF2, ATP5F1A, UCHL1, COX6A1, PA2G4, SERPINE1, YTHDF3, PDCL3, SART3, PUF60, NSDHL, CHMP1A, VIM, RPL26L1, IGF2R, TRMT6, FLNB, SAE1, PAICS, NPM3, TFAM, MAPK1, NDUFA2, REXO2, CTSD, SAFB, PPP1CC, MRPS18B, CCAR2, RTRAF, RCL1, SLC25A4, AFDN, ELOVL5, TOP1, HDGF, PFKP, EIF2B2, PYGL, CBR1, CNPY3, GPS1, HMGA1, SGTA, PSMC6, ATP6V1E1, PGM2, SFPQ, HSPA4, GLRX5, RBM10, ACOT13, ITGB1, SEC13, NTPCR, MYH10, SEC22B, CDC5L, DNM1L, COXFA4L3, ADSS2, PMVK, RAD23B, SAMHD1, ADRM1, NPM1, CHCHD2, ACTG1, BUD31, ITPA, SRP72, LMAN2, COPS4, TGM2, POLR1E, PAIP2, PYGB, SLC25A3, RPL36AL, EIF3F, RPP30, SERF2, HEXA, PSMB1, NDUFB11, GNAO1, ZPR1, CYB5R3, NUP37, ATAD3A, DDX46, PABPC1, CHD4, TP53, MTPN, MRPL10, CUL4B, RAB13, AKR1B1, HDLBP, RPS14, ABCF1, FAU, HIBCH, NUP35, PPP1R14B, NASP, YARS2, TCP1, NOM1, CDK1, EIF2A, PIGS, HNRNPL, DAP3, DCTN1, VDAC2, SRP19, OCRL, RAB8A, NEDD8, NT5DC1, CFAP20, PSME2, EIF3A, CSTF3, PSMD13, SNRPG, GRB2, ARHGEF10L, ACTL6A, ALDH1B1, OSBPL9, UPF1, TIMM13, KRT18, H2BC3, LARP4, ALYREF, CUL4A, COPB1, CEP135, NAP1L1, RCC2, BYSL, ATP2A2, SRPK1, UFL1, GPI, SLC4A1AP, ATP1B3, LAMP1, PFN2, DNAAF5, IPO8, CMSS1, RAB27B, BCAT1, BAG5, AP2A2, SUPT16H, MCM3, RPL6, UAP1, P4HB, MMP28, SMC2, GNAI2, EMC8, REEP5, UGDH, RPL15, ACAT2, LZIC, DYNLL2, SUCLG2, CERS2, GDI2, PPIL1, KRT2, POLRMT, HGS, CBS, ATP1A3, IMPDH2, SHMT2, RPL29, VAMP3, BOLA2, KPNB1, SRPRB, TSFM, MKI67, SPATS2L, COPZ1, SRRT, NAA15, PPP4R3A, SCFD1, HSPA9, ERH, PDCD5, HNRNPF, EIF5, GMFB, RPL23, STT3B, MRPS31, RAB35, MRPL11, RAP1B, SET, NOP58, UBA2, CKAP5, DIABLO, TIGAR, KPNA3, HAT1, MCMBP, FERMT2, CLUH, HMGA2, EFTUD2, DDX1, SEC24C, EEF1E1, GSTO1, CHLSN, S100A13, RBM22, CIRBP, HINT2, PGD, PFAS, WAPL, SARNP, FEN1, NUDT19, BZW1, SSU72, MCTS1, PRPF19, YLPM1, MRPL14, CDK11A, SUCLG1, GTPBP4, GATD3, MCM7, ACLY, RFC2, RRBP1, SORD, CDC37, IARS2, EPHA2, COX7C, LSM3, USO1, VBP1, RPL7L1, AARS2, EIF3B, PEPD, RPL32, TAF15, DHRS7B, ANP32A, PPP2CA, FASN, NUDT5, NLE1, ADD1, RBFOX1, TMEM43, MYL6, POLR2H, STAG2, ELAC2, HNRNPH3, RPLP0, TRIP13, EIF5B, HNRNPUL1, NDUFA7, PRPF40A, RNPS1, MACF1, ARL8B, PPP4R2, PGK1, EDC4, UQCRC1, NDUFA5, PPAN-P2RY11, IDE, PCYOX1L, ATP1A1, RPS5, COX7A2, IDH3B, AP2B1, UCHL3, ZFP91, HNRNPA0, DNAJA2, KCMF1, PSMB2, DYNC1H1, ZC3H18, RHOA, NME1-NME2, HSPD1, ATP5F1C, DDX6, SNRPF, PHGDH, VCP, ISOC1, NUDT4, MRPS9, ERLIN1, CPSF7, PDHB, RAD21, YTHDF2, NHP2, TSR2, NAPA, SNX3, RCC1, UBA6, RPS28, POLR1B, WBP11, AGPS, SCP2, NIF3L1, RBBP7, PSMF1, GTF3C1, SUPT5H, RPS27, HSPA4L, DIMT1, TMPO, FARSA, CCT5, PTPN11, GTF2F1, PRKCSH, UQCR10, XPO1, FKBP4, WDR77, TIPRL, TIAL1, SFXN1, ARID3B, SNRNP40, ZMPSTE24, GCSH, SYMPK, WNK1, SRSF6, PPA2, LYPLA1, PARK7, NUP98, ATP6V1D, NDRG3, BUB3, GTF3C4, EIF4H, SLC39A7, UBE2L3, PPT1, WDR75, LIMS1, DR1, KRT8, USP7, ELOB, KAT2A, YWHAG, LUC7L3, SEC61B, PDCD11, PSMG1, HMOX2, EIF6, TOR1AIP1, IVD, RPS16, MSL1, MAT2A, ENAH, GART, STK4, ACSL4, VPS35, DDX17, GNS, GSTZ1, TUBB6, TOMM5, MTDH, GLA, RBBP4, DNAJC7, PSMA1, RPS13, NUDC, PCNA, RAB1A, RPL24, TK1, SF3A3, EWSR1, TOMM70, NFYC, CPT2, SCYL2, CHD1, HSPA1B, DNAJB11, ETNK1, POLR2E, ACTN1, NUCKS1, HNRNPU, UBE2D3, ACTR2, IMPA1, DPM1, AP2A1, MRPS21, PPIP5K1, NDUFA12, TBCA, DBN1, NELFB, EBNA1BP2, PRPF31, SMU1, VMA21, PNO1, FUBP3, TXNL1, OLA1, EPRS1, GTF3C3, CARS1, TUBG2, SNRPA1, UTP4, HYPK, SRP9, PUM1, MDH2, RIC8A, TARDBP, YBX1, TPM2, RNPEP, SNRNP70, KIF5B, H1-0, KPNA1, NDUFA6, STOML2, YBX3, SF3B5, ZRANB2, PRDX6, ST13, WTAP, HEBP2, BTF3, HSPE1, ANXA6, RUVBL1, COPG1, BAZ1B, CDK2AP1, TRIAP1, PBRM1, WDR36, SRI, FHL1, UBA52, UBE2M, MIF, AARS1, RRP8, GLG1, EIF1, GNG12, TUBB2A, RPL14, SDR39U1, PSPC1, NRBP1, RPL13A, CSNK2A2, RPN2, TRAP1, PPIB, HNRNPCL1, CGGBP1, PCNP, NUP205, TMTC3, COASY, CPNE3, CDK4, TMEM33, TRMT1, SNRPA, FBXO17, CSE1L, HNRNPR, NUP43, SRM, CCT8, NDUFB3, SDCBP, ARL3, SEPTIN9, NCEH1, MRPL23, PLIN3, SCAMP2, ARID1A, G3BP1, PAWR, PSMD14, YWHAQ, ANXA1, DECR1, RSU1, TPT1, TPD52, DHX38, LLGL1, POR, EXOSC9, PRDX4, LIMA1, S100A11, COPS6, SNRPD1, SEC61A1, SNRPD3, LSM2, EXOSC7, ANAPC7, AAMP, EDC3, LACTB2, EXOSC5, NT5C2, TUBB, LMNA, H1-5, COX11, ARPC4, EIF3D, ACSL3, GFPT1, CCAR1, FAF1, DSTN, LYPLA2, IPO9, FBL, CRKL, ERP44, RPS25, TMED9, POLR2L, HNRNPA3, EIF4G3, SMARCD1, GGH, UMPS, SART1, C19orf53, PGRMC1, STX7, CHMP4B, MAP2K1, APEH, GLS, HNRNPUL2, PSMA5, UQCRC2, TMA16, HMBS, GPX1, ARF4, CFL2, FABP5, NUP62, CHTOP, TUBGCP2, DUT, YARS1, PGM1, NAXE, CKB, RNH1, AGPAT1, FLNA, SMC3, NUP93, MLLT11, SMARCC1, DDX18, ARFIP1, CHCHD3, CISD1, TMA7, IMP3, CHMP4A, BICD2, USP16, SF3B4, NOC4L, NDUFA9, MTAP, INTS3, MTX1, RBM8A, PDIA3, TXNDC17, PPP6C, HDAC2, PFKL, PEDS1-UBE2V1, ESD, NAE1, FOSL1, PHPT1, GATAD2A, TSLIG3B, CPSF6, IPO4, CTSA, MRPL21, ADISSP, GOT2, LMNB1, CTAG1B, GET4, PPP1CA, DYNLT1, VAT1, RPL36, NPLOC4, S100A10, NEFM, BSG, SMC1A, ZNF326, EIF2S2, H1-2, LIG3, FASTKD4, COPS3, SNRPE, ACTC1, UTP3, RBM42, INA, CCDC47, ANP32B, EIF2S3, ALDH18A1, PUM3, SERBP1, OSTC, DDT, DHX15, PLOD1, CHMP5, RPAP3, COPS7A, PYM1, CDC42, RPL31, SUPT6H, RNMT, HLTF, SRRM2, MRPL24, TOMM6, HSP90AB1, ANXA11, AIP, UQCC1, CBX5, CDK6, HNRNPDL, NQO1, ARL1, BROX, PRKAR1A, CAVIN1, COIL, TPM4, LRRC47, GOLGA2, CSDE1, NSUN2, PELP1, HDDC2, VAPB, BAG2, PLS1, SLIRP, H2AB1, EIF3H, MCM4, MRPL1, PRDX2, RALY, SMN1, PDHA1, RAB14, CLASP1, ATP5PO, MRPL41, KIF5C, PSMA2, GFAP, GANAB, PDAP1, MATR3, RPL36A-HNRNPH2, GLO1, NAA38, PDRG1, TLN1, NDUFS8, ATG3, PABPC4, HLA-B, RANBP2, ECH1, GAGE4, RECQL, CLPX, ANXA4
